Source: Rummagene, which extracts columns of genes from supplementary tables. Genes are given as human symbols even where the study used another organism, and not in the table's order.

Genes (33): PLBD2 DCHS1 PODXL ECE1 GGCX SLC6A6 CNPY3 TFRC MCAM PSAP GNPTAB GPM6B MFAP3L ALPL CLU BST2 TSPAN31 ITGA3 SLC12A2 PRNP IGSF8 SV2C PRUNE2 PTK7 SSR1 NUP210 TSPAN4 FKBP9 SORT1 RET LAMP1 CPD GDPD5
Column: Table_3.XLSX-Sheet2-Unnamed_9
Caption: to an approximately 1.5-fold change in absolute values, and a p value < 0.02 (**Supplementary Table 3**)  Click here for additional data file

Genes (27): LAMP2 KANK1 ACAT2 RET FGD2 GAP43 SRGAP3 CTSD AXL HMGCR STMN2 VLDLR FZD3 LAMP1 DDC DAND5 PLXNA1 NSDHL NGFR CPT1B NOTCH4 CACNG3 NRXN2 DKK1 RHOD SORCS3 GABRB3
Column: Table_1.DOCX-0-Gene
Caption: and mouse PGRN specific primer sets were designed to amplify species specific products. See **Supplementary Table 1**  Click here for additional data file

Genes (16): STMN2 FGD2 CES1 SRGAP3 WFDC3 TTF1 SDSL HMCN1 ADRA2A IGF2BP1 DDC DKK1 STRA6 STC1 SLC32A1 TSHZ1
Column: fnins-15-775391.nxml--Gene_symbol
Caption: the two “membrane” GO terms (up and down regulated), are many with receptor-like properties (**Table 4**)  A comparison of membrane proteins identified within the GO term “membrane” with receptor-like properties that are either down regulated or up regulated in shPGRN cells relative to both control cells and PGRN over-expressing cellsSymbolAXLEPHB4NGFRPDGFRBADRA1DGPR82GRM1PTGIRP2RY6TSHRFZD3FZD7LGR6NRP1NRP2PLXNA1NOTCH1NOTCH4CD200NCR1RELL1EFNA4FGFRL1GFRA3IGF2RSHH

Genes (16): CD109 SORCS3 CD180 PTGER3 VLDLR CD40 CSF2RA FCAMR SSTR2 TREML1 GABRB3 GPR85 GPR19 TNFSF8 OPRL1 RET
Column: fnins-15-775391.nxml--Unnamed_0

Genes (26): FZD7 NOTCH1 IGF2R FZD3 NRP2 P2RY6 GPR82 PTGIR EPHB4 TSHR NRP1 EFNA4 PDGFRB GFRA3 NOTCH4 RELL1 GRM1 FGFRL1 NCR1 PLXNA1 CD200 NGFR ADRA1D LGR6 AXL SHH
Column: fnins-15-775391.nxml--Unnamed_2

Paper: PMC8791029
